Paper: PMC9548565 (part 3 of 5)
Source: Rummagene, which extracts columns of genes from supplementary tables. Genes are given as human symbols even where the study used another organism, and not in the table's order.

Column: Table2.XLSX-Table_S2_4-Unnamed_12
Caption: Click here for additional data file
Genes (1743): A4GALT ABCB10 ABCB7 ABCC1 ABCC5 ABHD14B ABHD15 ABHD4 ABI3BP ABLIM1 ABR ABRACL ABTB1 ACCS ACHE ACO1 ACSF2 ACTA2 ACTR2 ACVR1 ACYP2 ADAM19 ADAM23 ADAMTS10 ADAMTS14 ADAMTS19 ADAMTS2 ADAMTS3 ADAMTS5 ADAMTS8 ADCY1 ADCY3 ADCY6 ADCYAP1 ADGRA2 ADGRB2 ADGRG1 ADGRG3 ADGRL2 ADGRV1 ADH5 ADPRH ADRA1D ADRB2 AEBP1 AFAP1L1 AFAP1L2 AGAP1 AGAP3 AGO4 AHDC1 AIG1 AJAP1 AKAP5 AKAP7 AKAP9 AKT1 ALDH18A1 ALDH1L2 ALDH2 ALPK1 ALS2CL ALX4 AMER1 AMOTL2 AMPD2 AMPD3 ANGPTL2 ANGPTL4 ANK2 ANKH ANKRD23 ANKRD6 ANKZF1 ANO3 ANO6 ANO8 ANP32A ANPEP ANTKMT ANTXR1 ANTXR2 ANXA11 ANXA2 ANXA3 ANXA5 ANXA6 AP1S3 APBB1IP APCDD1 APH1A APOB AQP10 AQP3 AR ARAF ARAP1 ARF5 ARHGAP1 ARHGAP18 ARHGAP22 ARHGAP23 ARHGAP31 ARHGAP36 ARHGAP44 ARHGDIG ARHGEF12 ARHGEF2 ARHGEF25 ARHGEF28 ARHGEF3 ARHGEF40 ARHGEF9 ARL4C ARL4D ARMCX1 ARMCX2 ARMCX3 ARMCX4 ARNT2 ARPC4 ARPC5 ARPP21 ARSH ARSJ ARX AS3MT ASB11 ASL ASPHD1 ASS1 ATAT1 ATG4A ATN1 ATP1A1 ATP2A3 ATP7A ATP8A1 ATP8B1 ATP8B2 ATP8B4 ATP9A ATRX AVIL AXIN2 B2M B3GNT3 B3GNT5 B4GALNT3 BACE1 BACE2 BACH2 BAHCC1 BARX1 BASP1 BATF3 BBOX1 BCAR3 BCHE BCL7A BCORL1 BEGAIN BEST1 BGN BHLHE41 BHMT2 BICD1 BIN1 BIRC6 BIRC7 BLMH BMP1 BOK BPIFB4 BRSK1 BST2 BTG2 BTN1A1 BUD23 BZW2 C1QTNF2 C1QTNF6 C2CD2 C4BPB CA10 CA11 CACNA1H CACNA1I CACNA2D2 CACNB3 CACNG7 CADM3 CADM4 CALU CAMK2G CAMKK2 CAPN1 CAPN6 CAPRIN2 CARD10 CARD6 CASKIN2 CASP3 CASQ1 CASTOR2 CAVIN1 CAVIN3 CBFA2T3 CBLN1 CBLN2 CCDC22 CCDC68 CCDC69 CCDC8 CCDC80 CCDC85C CCN4 CCNJL CD151 CD19 CD248 CD276 CD44 CD72 CD93 CD99 CDC42BPG CDC42EP4 CDCA7L CDH15 CDH24 CDH3 CDH7 CDK18 CDK5 CDK6 CDKN1B CDR2L CDX2 CERS2 CERS4 CERS6 CGNL1 CHAD CHD3 CHD9 CHEK2 CHGA CHMP4C CHPF CHRD CHRDL1 CHRM3 CHRNA4 CHRNA7 CHRNA9 CHST13 CHST2 CIITA CILK1 CKB CKMT2 CLCN2 CLDN1 CLEC11A CLEC2D CLIC1 CLIC4 CLIC5 CLIP2 CLIP3 CLK1 CLN6 CLSTN3 CLU CMPK2 CMTM3 CMTR1 CNKSR2 CNN2 CNP CNPY4 CNRIP1 CNTFR CNTN3 CNTN5 COCH COL13A1 COL14A1 COL15A1 COL16A1 COL17A1 COL18A1 COL1A1 COL1A2 COL23A1 COL27A1 COL3A1 COL4A1 COL4A2 COL4A3 COL4A4 COL4A5 COL5A1 COL5A2 COL6A1 COL6A2 COL6A3 COL9A1 COL9A3 COLGALT1 COLGALT2 COPZ2 CORO2B CPB2 CPED1 CPNE3 CPNE8 CPOX CPT2 CPXM2 CRABP2 CREB3L2 CRISPLD1 CRMP1 CRTAP CRYAB CSDC2 CSF1 CSKMT CSRNP3 CTBP1 CTDSPL CTHRC1 CTNND2 CTSA CTSC CTSK CTSO CTSS CTSW CTSZ CTTNBP2 CUEDC1 CUL7 CX3CL1 CXADR CXCL10 CXCL6 CXCR4 CXXC4 CYGB CYP27B1 CYRIA CYTIP CYYR1 DAB1 DAB2 DACH2 DACT1 DACT2 DAPK1 DBN1 DBNDD1 DBX2 DCBLD1 DCLK2 DCLK3 DCPS DCX DDO DDR1 DDX60 DEF8 DEFB121 DENND11 DEPP1 DERA DGKI DHCR7 DHH DHRSX DHX58 DIP2B DKK1 DKK2 DKK3 DLG2 DLG3 DLK1 DLL1 DLL4 DMTN DNAJC12 DNAJC6 DND1 DOCK1 DOCK10 DOCK11 DOCK5 DOK1 DOK4 DOK5 DOK7 DPAGT1 DPM3 DPYS DPYSL2 DPYSL3 DRD1 DRP2 DTX3L DTX4 DUOX2 DUSP19 DUSP26 DUSP5 DUSP7 DUSP8 DYNLT5 DZIP1L E2F2 EBF4 EDA2R EDAR EDNRA EEF1A2 EEF1AKMT3 EFEMP1 EFNA1 EFNA3 EFNA5 EFNB1 EGFLAM EGFR EGR2 EIF2AK2 EIF2AK4 EIF4E3 ELK3 ELN ELOVL6 ELOVL7 EMD EML1 EMP2 EMP3 ENO1 ENPP1 ENTPD3 EOMES EPB41L4A EPB41L4B EPHA2 EPHA8 EPHB2 EPHB6 EPHX1 EPN3 ERAP1 ERBB2 ERF ERG28 ERVMER34-1 ESM1 ESRP1 ETS1 ETV7 EVPL EVX1 EXD3 EXOC3L4 EXT1 EYA2 EYA4 FADS2 FAM111A FAM120C FAM124A FAM131B FAM20A FAM20C FAM234B FAM241B FAM89A FAN1 FAT4 FAXC FBL FBLIM1 FBLN2 FBLN5 FBN1 FBXL22 FBXL4 FBXO32 FCGRT FCRLB FDXR FERMT2 FES FEZF2 FGD1 FGF1 FGF10 FGF12 FGF5 FGFR1 FGFR4 FGFRL1 FH FHDC1 FHL2 FHL3 FHOD3 FIBIN FILIP1L FJX1 FKBP10 FLNA FLNB FLNC FLOT1 FLOT2 FLT1 FMO4 FMO5 FN1 FOXA2 FOXJ2 FOXL1 FOXO3 FOXO4 FOXP2 FOXRED2 FOXS1 FRAS1 FREM1 FRMD4B FRMD7 FRMPD1 FSCN1 FST FSTL1 FSTL3 FUNDC1 FURIN FYB2 FZD1 FZD10 FZD2 FZD4 FZD8 G6PD GAB1 GABBR2 GABRA2 GABRB2 GAD1 GADD45G GAGE10 GAL3ST4 GAPDH GAS2 GAS7 GASK1A GATA1 GATA2 GATA4 GATM GCK GDA GDF6 GDNF GDPD5 GEMIN8 GFI1 GFRA1 GGH GJB6 GJD2 GLI1 GLIPR2 GLIS3 GLMP GLRB GNA14 GNAL GNB1L GNB2 GNB4 GNB5 GNL3L GNMT GP9 GPAT3 GPC1 GPC3 GPC6 GPKOW GPR143 GPR173 GPR27 GPR37 GPR83 GPR85 GPRASP2 GPRASP3 GPRC5B GPRC5C GPRIN3 GPT2 GPX1 GPX8 GRAMD2B GRAMD4 GRB10 GRB7 GREM2 GRHPR GRIK3 GSDMD GSTO1 GULP1 GVQW3 GYS1 HAAO HADH HAPLN1 HAPLN3 HAS1 HBEGF HCK HDAC10 HDAC8 HDDC3 HEBP2 HES7 HEYL HGSNAT HHIP HHIPL1 HIC1 HIVEP2 HMGN3 HNRNPA1 HOMER2 HOXA6 HOXA7 HOXB5 HOXB8 HOXC6 HOXD1 HOXD9 HR HRH1 HRK HS3ST3A1 HS3ST4 HS6ST1 HS6ST2 HSD17B1 HSD17B10 HSD3B7 HSH2D HSPB1 HSPB8 HSPG2 HTR4 HTRA1 HVCN1 ICOSLG ID2 ID3 IDH2 IDH3G IDUA IER2 IER5L IFI16 IFI27L2 IFI30 IFI35 IFI44 IFI44L IFI6 IFIT1B IFIT3 IFNAR2 IFNGR2 IGDCC4 IGF1R IGF2 IGF2BP1 IGF2BP2 IGFBP2 IGFBP3 IGFBP4 IGFBP5 IGFN1 IGLON5 IGSF3 IGSF9B IKZF2 IL12B IL17RB IL17RC IL17RD IL1R2 IL1RAPL2 IL33 IL36R IMPDH1 INHA INHBA INHBB INPP5A INSR INTS6L IPCEF1 IQSEC3 IRAG1 IRAK3 IRF1 IRF2 IRF2BP2 IRF5 IRF6 IRF9 IRS1 IRS4 IRX2 ISG15 ISOC2 ITGA6 ITGB1BP2 ITGB8 ITIH5 ITM2A ITPR3 JAK1 JAK3 JDP2 JUN JUND JUP KANK1 KANK2 KANK4 KCNA4 KCNAB3 KCNC4 KCNIP1 KCNIP2 KCNIP3 KCNJ14 KCNK5 KCNMA1 KCNQ4 KCNQ5 KCNS3 KCNT1 KCTD1 KCTD12 KDELR1 KDELR3 KIAA0408 KIF26A KIF3C KIF5A KIF7 KIRREL1 KITLG KLC4 KLF12 KLF13 KLF6 KLF7 KLF8 KLHDC8A KLHDC8B KLHL13 KLHL29 KLRG1 KMT2A KMT2C KMT2D KMT5C KRT222 KYAT1 LAMA4 LAMB1 LAMB2 LAMC1 LAMC2 LAMC3 LAMP3 LAMTOR4 LAMTOR5 LANCL3 LARGE1 LCNL1 LDB1 LDB2 LDLRAD4 LEP LFNG LGALS1 LGALS9 LGI3 LGSN LHX2 LIF LIG1 LIMD1 LIMK1 LINGO1 LIX1L LLGL1 LMCD1 LMO1 LMO4 LMTK1 LMX1B LONRF2 LPCAT1 LPCAT4 LRCH2 LRFN3 LRFN4 LRFN5 LRIG1 LRP1 LRP12 LRRC32 LRRC75B LRRC8A LRRC8D LRRK1 LRRK2 LRRN2 LRRN3 LRRTM1 LSMEM2 LTA4H LTBP1 LTBP2 LTBP3 LTBP4 LUM LURAP1 LY6H LYPD6 LYPD6B LYPLAL1 LZTS3 MACF1 MAF MAFB MAGED2 MAGEE2 MAGEF1 MAGI1 MAL MAMDC4 MAML2 MAP1B MAP3K21 MAP3K8 MAP7D1 MAP7D2 MAPK14 MAPK4 MAPKAPK3 MAPRE2 MARCKSL1 MARVELD1 MAST4 MBNL2 MCAM MCF2L MCF2L2 MCM2 MCUR1 MDFI MDK MEGF11 MEGF8 MEIS2 METAP1 METRN METRNL MFAP4 MFGE8 MFHAS1 MFSD6 MGAT4B MGST2 MGST3 MID2 MIDEAS MIEF2 MINAR1 MKX MLLT3 MMGT1 MMP14 MMP15 MMP2 MOB3C MOCOS MORC4 MOSPD1 MPP1 MPP3 MPPED1 MPPED2 MPRIP MPST MPZL1 MRAP2 MRAS MRC2 MREG MRO MRPS2 MRPS34 MSANTD3 MSC MSI2 MSL3 MSN MSR1 MSX1 MTCH1 MTCL2 MTCL3 MTHFD1 MTMR1 MTMR7 MTSS2 MTURN MTUS2 MXRA5 MYADM MYBPC2 MYCN MYD88 MYH6 MYH9 MYL5 MYO1C MYO1E MYO1G MYOM2 MYRF N4BP2L1 NAGPA NALF2 NANOS2 NANOS3 NAPB NAPSA NAT14 NAV1 NCMAP NDP NDRG4 NDST3 NEBL NECTIN4 NEDD4 NEDD9 NEFM NEIL1 NES NFE2L3 NFIB NFIL3 NFKB1 NFKBIE NGB NGFR NID1 NID2 NIN NIPA1 NIPAL4 NIPSNAP2 NKAIN2 NLGN3 NLRC5 NLRX1 NME4 NMUR1 NNT NONO NOP53 NOTCH1 NOXA1 NPAS3 NPC2 NPDC1 NPNT NPSR1 NR2F1 NR3C1 NREP NRG1 NRIP1 NRN1 NRP1 NSG1 NTAQ1 NTN4 NTRK1 NTRK3 NUCB1 NUDT14 NUDT5 NUP210 NWD2 NYAP1 NYNRIN OAS1 OAS3 OBSL1 OCLN OGFRL1 OGT OLFM1 OLFML1 OPHN1 OSBPL5 OSBPL6 OSBPL7 OSCAR OSR1 OST4 OTUD7A OVOL2 P2RY2 P3H4 PABPC4L PACSIN1 PALD1 PALLD PALM PALM3 PAM PANX1 PANX2 PAPPA PAPSS1 PAPSS2 PARD6G PARP15 PARP9 PARVA PAX3 PAX6 PAX8 PBDC1 PBX2 PCDH11X PCDH18 PCDH20 PCDH7 PCK2 PCLO PCNX1 PDCD1 PDE4B PDGFA PDGFB PDGFRA PDGFRB PDLIM3 PDZD11 PDZD4 PEG10 PERP PFKFB3 PFKL PGBD5 PGGHG PGLYRP2 PGM2 PGRMC1 PHACTR3 PHAX PHEX PHF13 PHF19 PHKA1 PHKA2 PHLDB2 PI15 PIANP PIGO PIK3R1 PIP4K2A PIWIL4 PKD2 PKIA PKN1 PKP1 PKP2 PLAGL1 PLAT PLCH1 PLD1 PLD2 PLEK2 PLEKHA2 PLEKHG1 PLGRKT PLOD1 PLOD2 PLP1 PLS3 PLSCR3 PLSCR4 PLXDC2 PLXNA1 PLXNA2 PLXNA3 PLXNB1 PLXNC1 PMEPA1 PMP22 PNMA3 POFUT1 POGLUT1 POGLUT2 POGLUT3 POLA1 POSTN POU2AF3 POU3F2 POU5F1 PPARA PPFIA2 PPM1F PPP1R14A PPP1R26 PPP1R3D PPP1R3F PPP3CA PPP3R1 PPT2 PRAF2 PRDM11 PRDX2 PRELID1 PRELP PREP PREX1 PRICKLE1 PRKAG2 PRKAR2B PRKCE PRKCH PRKCZ PRKD1 PRKG2 PRKX PRLR PRPS2 PRR12 PRR32 PRR36 PRR5 PRRG4 PRRT3 PRRT4 PRRX2 PRSS12 PRUNE1 PSAT1 PSD2 PSEN2 PSME1 PTCH1 PTER PTGDR PTGFRN PTGIS PTK7 PTMS PTPN11 PTPN5 PTPN6 PTPRD PTPRG PTPRJ PTPRK PVALB PXDC1 PYCR2 PYGB RAB11FIP3 RAB12 RAB38 RAB39B RAB6B RAB7B RAB9A RAC2 RACK1 RAD21 RALGAPA2 RALYL RAP1GAP2 RAP2B RAPGEF3 RAPGEF4 RASGRP1 RASL11B RASL12 RASSF9 RAVER2 RBBP5 RBM3 RBM38 RBM43 RBMX RBPMS2 RCAN2 RCOR2 RCVRN REEP2 RELL2 REM1 RET REX1BD RFX6 RGMA RGS17 RGS4 RGS7BP RHBDF1 RHBDL3 RHOC RHOQ RILPL1 RIMS4 RIN2 RIPK4 RNASEH2C RNASEL RNF122 RNF150 RNF152 RNF213 RNF39 RNH1 RNPEPL1 ROBO1 ROBO2 ROR2 RPL10A RPL18 RPL29 RPL35 RPL36 RPL37 RPL39 RPL3L RPL4 RPL9 RPLP2 RPS11 RPS16 RPS4X RPS6KA6 RPSA RRAD RRAGD RSAD2 RSPO1 RTL9 RTP4 S100A6 S100B SACK1B SALL1 SALL2 SALL3 SAMD14 SAMD5 SAP30L SAT1 SCAI SCARA3 SCARB2 SCARF2 SCD5 SCG5 SCN1A SCN4B SCNN1B SCPEP1 SCRG1 SCRN1 SCUBE1 SDC1 SDC2 SDC3 SDHAF4 SDSL SEL1L3 SELENON SELENOO SELPLG SEMA3B SEMA3C SEMA3F SEMA5A SEMA6D SERINC5 SERPINA1 SERPIND1 SERPINE2 SERPINF2 SERPINH1 SERPINI1 SERTAD4 SFRP1 SGCD SGSM1 SH2B2 SH3BGRL SH3BP1 SH3BP2 SH3GL2 SH3GLB2 SH3PXD2A SHISA5 SHROOM1 SHROOM2 SIGLEC5 SIPA1L2 SIX4 SKP2 SLC12A4 SLC12A7 SLC12A9 SLC13A4 SLC15A3 SLC16A12 SLC16A3 SLC1A1 SLC1A2 SLC1A6 SLC22A17 SLC22A23 SLC23A1 SLC25A22 SLC25A23 SLC25A27 SLC25A5 SLC25A6 SLC26A11 SLC26A3 SLC29A1 SLC30A4 SLC30A8 SLC31A2 SLC34A2 SLC35D2 SLC35F3 SLC35F4 SLC38A1 SLC38A2 SLC38A5 SLC38A8 SLC39A1 SLC39A12 SLC40A1 SLC41A1 SLC43A1 SLC44A1 SLC44A2 SLC45A3 SLC4A2 SLC4A3 SLC5A12 SLC5A8 SLC6A9 SLC71A2 SLC8A1 SLCO3A1 SLIT2 SLITRK1 SLITRK5 SMAD3 SMAD4 SMAD7 SMARCA1 SMARCD3 SMIM29 SMO SMPDL3A SMPX SMTNL2 SMYD2 SNAPC3 SNCA SNED1 SNX18 SNX21 SNX24 SNX31 SNX33 SNX7 SOBP SORBS1 SORCS1 SOX12 SP100 SPARC SPEG SPRY2 SPSB1 SPSB4 SPTLC3 SQOR SRGAP1 SRPX SRRM3 SSBP3 SSH3 SSPN SSR2 ST3GAL2 ST3GAL6 ST6GAL1 ST6GAL2 ST6GALNAC3 ST6GALNAC6 STAC STAC2 STAG2 STAMBPL1 STARD3 STARD5 STAT1 STAT2 STAU2 STC1 STEAP2 STEAP3 STK26 STMN4 STOML2 STOX1 STX10 STX11 STX1A STX1B STX6 SULF2 SUMF1 SUSD4 SV2A SYNC SYNE2 SYNGR3 SYNPO SYNPR SYT11 SYT2 SYT3 SYTL4 TAB1 TAC3 TACC2 TAF7 TAFA1 TAFA5 TAGLN TAGLN2 TAGLN3 TAPBPL TBC1D16 TBC1D30 TBC1D9 TBL1X TBX18 TBX2 TBX21 TBX3 TCAF1 TCAP TCEA3 TCEAL1 TCEAL5 TCEAL6 TCEAL7 TCEAL9 TCF21 TCF3 TCF7L1 TCIM TEAD1 TEAD2 TEC TELO2 TENM1 TENT4A TEP1 TESC TET2 TET3 TFAP2C TFAP2D TFAP4 TFCP2L1 TFE3 TFPI2 TGFB1I1 TGFBI TGIF1 THBD THBS4 THEMIS THRA THRB THSD7A TIMCC TIMM8A TLE5 TLR2 TLR5 TLR9 TMC8 TMEM100 TMEM120B TMEM132A TMEM132D TMEM14A TMEM151B TMEM161A TMEM163 TMEM171 TMEM178A TMEM185A TMEM200B TMEM200C TMEM212 TMEM221 TMEM229B TMEM255A TMEM35A TMEM38A TMEM59L TMEM63A TMEM98 TMLHE TMOD1 TMPRSS11A TMPRSS2 TMPRSS3 TMTC4 TNFAIP1 TNFAIP6 TNFRSF12A TNFRSF14 TNFSF11 TNFSF15 TNRC18 TOR4A TOX TOX3 TP53 TP73 TPCN2 TPM4 TPT1 TRABD2B TRAF1 TRANK1 TRIB1 TRIL TRIM25 TRIM27 TRIM29 TRIM6 TRIM7 TRIM8 TRMT9B TRNP1 TRPC5 TRPV1 TRPV4 TSC22D3 TSHZ3 TSPAN11 TSPAN12 TSPAN18 TSPAN2 TSPAN4 TSPAN7 TSPOAP1 TSPYL2 TTC7B TTC9 TTL TTLL12 TTPA TUBB TUBB2A TWIST1 TWSG1 UBAP1L UBASH3B UBE2L6 UBE2QL1 UBL4A UBL7 UBQLN2 UCHL1 UGDH UGT1A1 UNC5A UNC93B1 UNKL URB1 USH1G USP11 USP18 USP22 USP35 USP9X UTP14A UTRN VAMP5 VANGL1 VANGL2 VASP VAT1L VCAM1 VCAN VCL VDR VEGFA VEGFB VENTX VGLL2 VGLL4 VIM VKORC1 VOPP1 VPS26B VPS37D VSTM2A VWDE WASHC5 WDR13 WDR45 WDR81 WFDC2 WFIKKN2 WIPF1 WLS WNT4 WNT5A WNT9A WSCD1 WSCD2 WTIP WWTR1 XKR4 XTBD1 XYLB YPEL2 YPEL3 YPEL4 ZBED3 ZBED6 ZBED8 ZBTB1 ZBTB14 ZBTB25 ZBTB38 ZBTB4 ZBTB47 ZBTB7C ZBTB8A ZC3H12B ZC3H7B ZC3HAV1L ZC4H2 ZCCHC4 ZDHHC2 ZDHHC8 ZEB2 ZFAND5 ZFHX3 ZFP1 ZFP3 ZFP64 ZFPM2 ZFYVE28 ZG16B ZHX2 ZIC1 ZMAT1 ZMAT3 ZMIZ1 ZMYM3 ZNF180 ZNF219 ZNF282 ZNF322 ZNF331 ZNF362 ZNF366 ZNF395 ZNF41 ZNF414 ZNF423 ZNF462 ZNF467 ZNF517 ZNF521 ZNF579 ZNF618 ZNF630 ZNF674 ZNF7 ZNF703 ZNF704 ZNF710 ZNF711 ZNF75D ZNF771 ZNF804A ZNHIT3 ZSWIM9 ZXDC ZYX

Column: Table2.XLSX-Table_S2_5-Unnamed_9
Caption: Click here for additional data file
Genes (1981): ABCC11 ABCC12 ABCD2 ABCE1 ABCF2 ABCG8 ABHD17A ABHD2 ABRA ACAT2 ACE ACOT7 ACSBG2 ACSL1 ACSL6 ACTC1 ACTL6B ACTR10 ACTR5 ACTRT3 ADAM11 ADAM18 ADAM20 ADAM28 ADCY4 ADD2 ADGRF3 ADIG ADO ADRA1A ADSS2 ADTRP AFAP1 AFF3 AFG1L AGBL2 AGBL5 AGER AGFG1 AGMO AGPAT1 AGPAT2 AGPAT3 AGTPBP1 AHCY AHI1 AIFM2 AIMP1 AKAP1 AKAP11 AKAP14 AKAP19 AKAP6 AKNA AKR1D1 ALB ALDH1A2 ALMS1 ALPG ALPP ALX1 AMN1 AMPD1 ANGEL1 ANK3 ANKAR ANKFN1 ANKRD1 ANKRD13A ANKRD34C ANKRD42 ANKRD54 ANKRD55 ANKRD61 ANKS1B ANO4 ANTXRL AP2B1 AP3B1 APOA5 APOBEC4 AQP11 AQP9 ARG2 ARHGAP19 ARHGAP24 ARHGAP30 ARHGAP33 ARHGEF39 ARID2 ARID3A ARIH1 ARL3 ARL6IP6 ARL9 ARMC12 ART5 ASAP2 ASB1 ASB10 ASB5 ASCC2 ASF1B ASH2L ASNS ASPM ASPSCR1 ASTE1 ASXL3 ATAD2 ATF3 ATF7IP2 ATG10 ATG4D ATL1 ATOSB ATOX1 ATP1A4 ATP4A ATP7B ATP8A2 ATP8B3 ATPAF2 ATXN2L ATXN3 AURKA AURKAIP1 AURKB AXDND1 B3GALT4 B4GALNT1 B9D1 BAG4 BAG5 BAG6 BAZ1A BBS9 BCL11A BCL2A1 BCL2L13 BCL2L14 BEST3 BIRC5 BLNK BLTP3A BMP5 BOLL BORCS6 BPIFA2 BPNT2 BRAF BRD2 BRINP1 BRMS1 BSN BSPRY BTAF1 BTBD1 BTBD10 BUB1 C10orf105 C10orf67 C11orf42 C12orf43 C12orf56 C16orf46 C16orf96 C18orf54 C19orf44 C1GALT1 C1orf141 C1orf185 C1orf53 C20orf202 C21orf91 C22orf23 C2CD3 C2orf42 C2orf68 C2orf78 C3orf18 C3orf38 C3orf62 C4orf36 C4orf46 C7orf25 C7orf57 C8orf34 C9orf72 CA2 CAB39L CABCOCO1 CABYR CACNA2D1 CACNA2D4 CACNB4 CACNG2 CAGE1 CALCOCO2 CALM2 CALM3 CALN1 CAMK2A CAMK4 CAMKV CAMSAP2 CAP2 CAPN11 CAPS2 CAPZB CARD11 CARM1 CARS1 CAST CATSPERD CATSPERT CBY1 CC2D2B CCDC116 CCDC126 CCDC136 CCDC141 CCDC146 CCDC148 CCDC15 CCDC150 CCDC152 CCDC158 CCDC171 CCDC178 CCDC179 CCDC18 CCDC185 CCDC186 CCDC191 CCDC196 CCDC27 CCDC28A CCDC30 CCDC34 CCDC42 CCDC62 CCDC63 CCDC74A CCDC81 CCDC82 CCDC83 CCDC85A CCDC86 CCDC88A CCDC89 CCDC91 CCER1 CCIN CCN6 CCNA1 CCNB1 CCNE1 CCNF CCNH CCNK CCNO CCNY CCP110 CCR6 CCSER2 CCT3 CCT8L2 CCZ1 CD109 CD164L2 CD200R1 CD40 CD70 CD96 CDADC1 CDC14A CDC20 CDC20B CDC25C CDCA2 CDCA3 CDH12 CDH20 CDH6 CDK14 CDK5RAP2 CDKAL1 CDKL2 CDKL3 CDKL4 CDKN2C CDKN2D CDKN3 CDR2 CDS1 CDX1 CEBPA CELF3 CELF6 CENPC CENPE CENPH CENPL CENPP CENPQ CENPT CEP112 CEP120 CEP126 CEP128 CEP152 CEP350 CEP41 CEP43 CEP44 CEP55 CEP57 CEP57L1 CEP63 CEP72 CEP76 CEP78 CEP85L CEP95 CERS3 CERT1 CFAP107 CFAP20DC CFAP210 CFAP221 CFAP251 CFAP263 CFAP299 CFAP300 CFAP43 CFAP45 CFAP52 CFAP58 CFAP61 CFAP70 CFAP73 CFAP90 CFAP91 CFAP97D1 CHAC1 CHCHD5 CHCT1 CHD5 CHIA CHKA CHORDC1 CHP1 CHRNA5 CHRNB2 CHRNE CHTF18 CIB2 CIDEA CIDEB CIMAP3 CIRSR CISD1 CITED4 CKAP2 CLASP1 CLCA1 CLCN1 CLDN19 CLDN4 CLEC12A CLIP1 CLIP4 CLMN CLPB CLTCL1 CLVS1 CMKLR2 CMPK1 CMTM2 CNGB3 CNIH2 CNIH3 CNOT1 CNOT11 CNTD1 CNTLN CNTN2 CNTN6 CNTRL COA8 COG4 COG7 COG8 COIL COL8A2 COLQ COPS5 COQ10B CORIN COX10 COX7A2 COXFA4L3 CPA6 CPAP CPEB2 CPEB3 CPEB4 CPLANE1 CPM CPN1 CPNE4 CPT1B CRAT CRB1 CREM CRIP3 CRISP3 CSMD2 CSMD3 CSNK1G2 CSNK2A1 CSPG5 CTDP1 CTNNA2 CTSF CTSL CTXN1 CUL1 CUL3 CUX2 CWH43 CXCL11 CXCL8 CYB561 CYB5D1 CYB5R4 CYLD CYP26A1 CYP46A1 CYP4F22 CYP51A1 CYREN DAW1 DAXX DAZAP1 DBF4 DCAF1 DCAF16 DCAF17 DCAF6 DCDC1 DCDC2 DCLK1 DCP1B DCUN1D1 DCUN1D3 DDHD1 DDI1 DDIAS DDIT3 DDX19B DDX20 DDX4 DEMA1 DENND1B DENND2C DEPDC1 DEPDC1B DEPDC5 DERL2 DES DESI1 DET1 DEUP1 DGAT1 DGAT2 DGKB DGKH DHX29 DIABLO DIAPH1 DIAPH3 DIS3 DLEC1 DLGAP2 DMRTA2 DNA2 DNAAF1 DNAAF4 DNAAF6 DNAAF8 DNAH1 DNAH3 DNAI4 DNAI7 DNAJB1 DNAJB14 DNAJB5 DNAJB6 DNAJB9 DNAJC18 DNAJC21 DNAJC27 DNAJC28 DNAL1 DNALI1 DNASE2B DNER DNHD1 DNPEP DOLK DORIP1 DOT1L DPY19L2 DPYSL5 DR1 DRAM1 DRAXIN DRC11 DRC11L DRC2 DRC3 DRC4 DRC9 DRD2 DRG1 DSCAML1 DSP DTL DUS2 DUSP4 DUT DYDC1 DYM DYNC2H1 DYNC2I1 DYNC2LI1 DYNLRB2 DYRK1B DYRK3 DYRK4 DZANK1 DZIP1 E2F8 EAF1 ECT2 EEF1E1 EFCAB13 EFCAB3 EFHB EFHC1 EGR3 EHD1 EHF EIF4G3 EIF5 EIF5A EIF5A2 EIF5AL1 ELAPOR1 ELAVL3 ELF2 ELF5 ELFN2 ELL2 EMC3 EML6 ENDOD1 ENKUR ENPP3 ENTHD1 ENTPD1 ENTR1 EPB41L3 EPHA10 EPHA5 EPHA6 EPHB1 EPOP EPS8L3 EPSTI1 EQTN ERFE ERI2 ERLIN2 ERN2 ERO1B ESPL1 ESR1 ESRP2 ESYT3 ETFRF1 ETNPPL EVX2 EXD2 EXOSC8 EZH2 F13A1 F3 FABP6 FAM107A FAM107B FAM135A FAM151A FAM161A FAM167A FAM170A FAM184A FAM204A FAM216A FAM220A FAM221B FAM227A FAM3B FAM3D FAM50B FAM76A FAM78A FAM78B FAM81B FANCD2OS FANCF FANCM FAT2 FBXO24 FBXO36 FBXO39 FBXO47 FBXW10 FBXW10B FCHO2 FCRL4 FEM1C FETUB FEZF1 FGD4 FGF14 FGF17 FKBP1B FLACC1 FMN1 FMN2 FMO2 FNDC8 FNTA FOXB1 FOXI3 FOXM1 FOXN1 FPR2 FRA10AC1 FREM2 FSCN3 FSD1L FTCD FUCA2 FXR1 FZD9 FZR1 G2E3 G6PC3 GABRG2 GABRG3 GALK2 GALNT10 GALNT15 GALNT3 GALNTL5 GARIN1A GARIN1B GARIN3 GARIN5A GAS2L3 GBF1 GCLM GCNT1 GCSAM GDAP1L1 GDF9 GDPD4 GEMIN4 GFAP GFER GHITM GID4 GIN1 GINM1 GIT1 GK GK2 GKAP1 GLB1L GLB1L2 GLDC GLIPR1L2 GLP2R GLRX2 GLUL GM2A GMCL1 GMNN GMPS GNG3 GNL1 GNPAT GOLGA4 GOLT1A GP2 GPALPP1 GPAT4 GPD2 GPN1 GPR158 GPR19 GPR22 GPR3 GPS1 GPSM3 GPX4 GPX5 GRAMD1C GRAMD2A GRAP2 GRHL1 GRHL3 GRIN1 GRINA GRIP1 GRK3 GRM1 GRM3 GRM8 GSG1 GSKIP GSTCD GTF2A1L GTF2A2 GTF2F1 GTSE1 GUCA2A H2AC4 H2AC6 H2BC11 HABP4 HACE1 HAO2 HAS2 HAUS2 HAUS8 HDAC11 HDIP1 HDLBP HEATR4 HECTD2 HECTD4 HECW1 HEMGN HENMT1 HEPHL1 HGS HHAT HIP1 HIPK1 HK1 HK3 HLA-A HLA-B HLA-C HLA-E HLA-F HLA-G HMBS HMCN1 HMMR HMOX2 HNF4A HNRNPLL HOATZ HOOK1 HORMAD1 HOXA13 HOXB3 HPD HPRT1 HPSE2 HRG HSD3B1 HSD3B2 HSDL2 HSF2BP HSF5 HSP90AA1 HSPA12A HSPA14 HSPA1L HSPA4L HTR1F HYAL4 HYCC1 HYDIN IAH1 IAPP ICA1 ICA1L IDI1 IFFO2 IFT122 IFT140 IFT22 IFT54 IFT56 IFT57 IFT70B IFT81 IFTAP IGSF22 IKBKB IL11 IL13RA2 IL1A IL1B IL20RB IL21 IL23R IL31RA IL36G IL36RN INA INCENP INO80C INPP4B INPP5E IPO13 IPO4 IPO5 IQCE IQCH IQCK IQGAP2 IQSEC2 IRAK1BP1 IRF4 IRF8 IRX4 ISM2 ITGB1BP1 ITGB3BP ITIH1 ITPRIPL1 IVD IZUMO4 JAK2 JCAD JPH4 KALRN KANSL1L KASH5 KAT6A KAT7 KATNAL1 KATNAL2 KATNB1 KBTBD8 KCMF1 KCNB2 KCND1 KCNG3 KCNH3 KCNH5 KCNH6 KCNJ4 KCNJ6 KCNK12 KCNQ3 KCNT2 KCTD9 KDELR2 KDM2B KDM3A KDM4D KDM5B KEAP1 KHDRBS3 KIAA0825 KIAA1328 KIAA2012 KIF14 KIF15 KIF18A KIF21B KIF23 KIF27 KIF2C KIF3A KIF3B KIF5C KIF6 KIFAP3 KLF4 KLF5 KLHL10 KLHL32 KLHL7 KLRB1 KLRC4 KLRG2 KNL1 KPNA1 KPNA2 KTN1 KY L2HGDH LACTB LACTB2 LARP1B LARP4 LATS2 LCMT1 LEF1 LELP1 LEMD1 LGALS8 LGR6 LHFPL4 LHX1 LHX3 LIG3 LIMK2 LIN37 LIN7A LIPE LIPG LMAN1 LMF2 LMO3 LNP1 LNPEP LNPK LPAR5 LPGAT1 LPIN1 LPP LRAT LRATD2 LRFN2 LRIF1 LRIG3 LRP2BP LRRC1 LRRC10B LRRC23 LRRC27 LRRC28 LRRC36 LRRC37A2 LRRC39 LRRC51 LRRC57 LRRC59 LRRC69 LRRC71 LRRC74B LRRC8B LRRC9 LRRCC1 LRRIQ3 LRWD1 LSM12 LSM5 LTA LTAP1 LTB LTN1 LUZP2 LYAR LYPLA1 LYRM7 LYSMD2 LYZ LYZL1 LYZL2 LYZL4 LZTFL1 M1AP MACROD2 MAD2L2 MAEL MAGEA11 MAGEA3 MAGEA8 MAGEC1 MAGEC2 MAK MAMDC2 MAN2A2 MAN2C1 MANF MAP1LC3B MAP2 MAP3K13 MAP6 MAP7 MAPK10 MAPK3 MAPK6 MAPRE3 MAPT MASP1 MASP2 MAST1 MATCAP1 MATCAP2 MBD1 MBOAT2 MCHR2 MCPH1 MCTP1 MDC1 MDH1B MEA1 MED26 MED27 MED9 MEFV MEIG1 MEIOB MEMO1 MEPCE MESP1 METTL8 MEX3C MFF MGAT4C MGMT MICU1 MINDY1 MKRN1 MLF1 MLLT10 MLYCD MMEL1 MMP24 MMP25 MNMIP1 MNS1 MNX1 MORC2 MPHOSPH9 MPI MPIG6B MPP2 MPP7 MRGBP MRGPRX3 MROH2A MROH7 MROH8 MRPL1 MRPL20 MRPL34 MRPL42 MRPS25 MRPS35 MRTFA MRTFB MSH4 MSMP MSTN MSTO1 MTCH2 MTF1 MTFR1 MTFR1L MTHFSD MTMR6 MTMR9 MTNAP1 MTRFR MUL1 MXD1 MYB MYBL1 MYBPC1 MYG1 MYH1 MYH13 MYH15 MYH4 MYO3B MYOCD MYOT MYOZ1 MYT1 NAALAD2 NAALADL2 NAGS NAPEPLD NAT8 NBPF1 NBPF11 NBPF3 NBR1 NCAPG2 NCAPH NCK1 NCKIPSD NDUFA7 NDUFAF3 NDUFB8 NECAB1 NECAB3 NECTIN3 NEK1 NEK10 NELFE NEUROD2 NF2 NFIX NGLY1 NHERF1 NISCH NKAPL NKIRAS1 NMBR NME5 NME7 NME9 NMNAT1 NMU NOL4 NOL4L NOP10 NOS1 NOVA1 NOX4 NOXRED1 NPHS2 NPLOC4 NR2E1 NR4A3 NRCAM NRDC NRG3 NRM NRXN1 NSF NSG2 NSMCE1 NSUN4 NSUN7 NT5C1B NT5C1B-RDH14 NT5C3B NTM NTMT1 NTNG1 NUAK2 NUB1 NUDT16 NUDT4 NUF2 NUP50 NUP98 NUTM1 NUTM2D NUTM2G OASL ODAD2 ODAPH ODF2 OIP5 ONECUT1 OPN3 ORAI2 ORC4 OSBP2 OSBPL2 OSBPL8 OSCP1 OSER1 OSTM1 OSTN OTOGL OTUB2 OVGP1 OVOL1 OXTR P3H1 P4HA3 PAAF1 PABPC1 PACRG PACRGL PACSIN2 PAFAH1B1 PAK1IP1 PALM2AKAP2 PALS2 PANX3 PAPOLB PAQR3 PAQR5 PAQR9 PASK PCBD1 PCDH10 PCDH17 PCDH8 PCDHB7 PCGF5 PCM1 PCMT1 PCSK2 PCYT2 PDE10A PDE11A PDE1A PDE4A PDE6D PDE7A PDE8B PDF PDHA2 PEDS1 PELI3 PEX11B PEX13 PFDN5 PFDN6 PFKFB2 PGAM2 PGAP2 PGAP6 PGBDF PGCKA1 PGM1 PGP PHACTR1 PHAX PHF1 PHF2 PHF24 PHKG1 PHKG2 PHLPP1 PHOSPHO1 PHTF1 PHYHIP PHYHIPL PI4K2B PIAS1 PIEZO2 PIF1 PIGB PIGM PIGN PIGY PIH1D2 PIK3AP1 PIK3C2G PIK3CG PIK3R6 PIM1 PINK1 PIP5KL1 PITPNM1 PITX3 PIWIL1 PKD2L2 PKDREJ PKIB PKIG PKN3 PLA2G4A PLAAT1 PLAAT5 PLAC8L1 PLBD1 PLCB1 PLCD4 PLCL2 PLCXD3 PLCZ1 PLD5 PLEKHA6 PLET1 PLK1 PLK4 PLPP1 PLPP6 PNLIPRP3 PNMA1 PNPLA1 POC5 POFUT4 POGLUT3 POLE2 POLQ POM121 POM121C POU2F1 PPDPF PPM1A PPM1E PPP1CC PPP1R1C PPP1R2 PPP1R8 PPP1R9A PPP2R1B PPP2R2B PPP2R3C PPP2R5C PPP4R3B PPP4R4 PPP6R1 PRADC1 PRAMEF11 PRAMEF12 PRAMEF15 PRAMEF25 PRAMEF4 PRAMEF9 PRC1 PRDM4 PRDM8 PRKAA1 PRKAR1A PRKAR2A PRKCD PRKN PROK2 PROM2 PROX1 PRRC1 PRSS16 PRTG PSD3 PSIP1 PSMA8 PSME3IP1 PSME4 PSMF1 PSMG2 PSORS1C2 PSTK PTCHD1 PTEN PTP4A1 PTPDC1 PTPN20 PTPRR PTRH2 PTTG1 PWWP2B PXYLP1 QPCTL QRICH2 R3HCC1L RAB11FIP5 RAB28 RAB2A RAB3B RAB8B RABEPK RABL2A RABL2B RACGAP1 RAD51AP1 RAD51D RAD9A RAG2 RALGPS1 RALGPS2 RANBP17 RANBP3L RANBP9 RANGAP1 RASAL2 RASSF1 RASSF4 RASSF8 RB1CC1 RBBP8NL RBKS RBM15 RBM34 RBM44 RBM45 RBM46 RBM47 RBM4B RCBTB2 RCC1 RCN2 RCOR3 REDIC1 REEP3 RETREG2 RFC2 RFC4 RFTN2 RFX1 RFX2 RFX3 RFX4 RFX8 RGCC RGS18 RGS22 RGSL1 RHBDD3 RHBDL2 RHCG RIBC1 RIGI RIMBP3 RIMBP3B RIMBP3C RIMS1 RIN1 RIOK3 RLIG1 RNF10 RNF113A RNF113B RNF138 RNF139 RNF144A RNF146 RNF157 RNF169 RNF17 RNF170 RNF2 RNF20 RNF32 RNF38 RNF40 RNF6 RNFT1 RNGTT ROGDI ROPN1 ROPN1B RORB RPE65 RPGR RPS6KC1 RRP1B RSL1D1 RSPH10B2 RSPH3 RSPRY1 RTCB RTKN2 RTN1 RUFY2 RUFY3 RUMY1 RUMY2 RUMY3 RUMY4 RUNX1T1 RUNX2 RWDD2A RXFP1 RXRG S100PBP SAA4 SACK1F SAMD11 SAMD4A SAP130 SAP18 SARAF SASS6 SAV1 SAXO6 SBDS SCART1 SCCPDH SCLT1 SCML4 SCN5A SCNN1A SCP2D1 SCUBE3 SCYL2 SDF2L1 SEC14L1 SEL1L2 SELENBP1 SELENOS SELP SENP1 SEPTIN10 SEPTIN11 SEPTIN12 SEPTIN5 SERPINA6 SERPINB5 SERPINB6 SERPINC1 SESN2 SFMBT1 SGCA SGCG SGCZ SGIP1 SGK1 SGMS2 SGO1 SGO2 SGPP2 SGSM2 SH2D2A SH3BGRL2 SH3BP5 SH3D19 SH3GL3 SH3GLB1 SH3RF2 SH3YL1 SHANK2 SHCBP1 SHCBP1L SHF SHISA7 SHOC1 SHOC2 SIAE SIAH1 SIAH2 SIDT2 SIKE1 SIL1 SIMC1 SIRPA SIRPB1 SIRPD SIX6 SKA3 SKOR1 SLC12A1 SLC13A1 SLC16A10 SLC16A14 SLC16A7 SLC17A1 SLC17A3 SLC17A7 SLC17A8 SLC24A1 SLC24A2 SLC24A5 SLC25A2 SLC25A32 SLC25A39 SLC25A46 SLC26A2 SLC26A4 SLC2A13 SLC30A1 SLC33A1 SLC37A1 SLC38A9 SLC39A3 SLC3A1 SLC41A2 SLC44A5 SLC4A8 SLC5A11 SLC6A15 SLC6A5 SLC7A14 SLC7A9 SLC9A4 SLC9A9 SLC9B2 SLC9C1 SLC9C2 SLCO5A1 SLCO6A1 SLIT1 SLX1B SLX4 SMC6 SMCO1 SMDT1 SMIM13 SMIM14 SMIM18 SMIM9 SMPD3 SMURF1 SNAPC1 SNCAIP SNRPB2 SNTA1 SNX16 SOCS2 SOCS5 SOCS7 SORBS2 SOSTDC1 SOX30 SOX5 SOX6 SP7 SPACA1 SPACA3 SPACA5B SPACA7 SPAG16 SPAG5 SPAM1 SPATA13 SPATA16 SPATA17 SPATA18 SPATA19 SPATA20 SPATA21 SPATA6 SPATA6L SPATA7 SPATC1 SPC24 SPCS1 SPDL1 SPDYA SPDYE1 SPDYE17 SPDYE3 SPDYE4 SPEF2 SPG11 SPIRE1 SPIRE2 SPMIP4 SPMIP6 SPMIP9 SPNS2 SPPL2C SPPL3 SPRED3 SPTBN2 SPTBN4 SRD5A2 SRL SRP19 SRPK1 SRPK2 SRR SRSF12 SSX2IP ST8SIA1 ST8SIA2 STAM2 STAP1 STAT4 STIL STK11 STK16 STK17A STK17B STK33 STK36 STK39 STK40 STKLD1 STOM STOML3 STON2 STPG1 STPG2 STRADA STRBP STRC STRIP2 STXBP5L STYXL1 STYXL2 SUCO SUGP2 SUGT1 SULT1C4 SULT1E1 SUMO3 SUN3 SUV39H2 SV2C SWI5 SYCE1 SYCP1 SYCP2 SYMPK SYT13 SYTL3 TAF10 TAF3 TAF9 TAFA2 TANGO6 TASOR2 TBC1D1 TBC1D12 TBC1D31 TBL2 TBL3 TBP TBPL1 TBX4 TBXAS1 TCAF2 TCEA2 TCFL5 TCP11L1 TDO2 TDRD3 TDRD5 TDRD6 TDRD7 TEKT1 TEKT2 TENM2 TENT4B TENT5B TES TESK2 TESMIN TEX2 TEX35 TEX9 TFAM TFAP2A TFB1M TFEC TFPI TFR2 TGFB2 TGIF2LX TGM5 THAP10 THAP4 TICRR TIMM9 TIPE1 TIPRL TKTL2 TLCD3A TLCD3B TMBIM4 TMC5 TMC7 TMCO2 TMCO5A TMED6 TMEFF2 TMEM117 TMEM143 TMEM144 TMEM170A TMEM18 TMEM202 TMEM203 TMEM217 TMEM232 TMEM236 TMEM38B TMEM52 TMEM53 TMEM70 TMEM81 TMEM86A TMF1 TNC TNFRSF17 TNFRSF21 TNFRSF8 TNKS TNP1 TNRC6C TOE1 TOMM34 TOP3A TOPBP1 TOR1AIP2 TOR2A TOX4 TP53INP1 TP53INP2 TPGS2 TPRG1L TPST1 TPTE TPTE2 TRADD TRAM1 TREM1 TRIM13 TRIM14 TRIM24 TRIM28 TRIM36 TRIM37 TRIM4 TRIM55 TRIM59 TRIM66 TRMT13 TRMT5 TRPC7 TRPM3 TRPV3 TSC22D4 TSGA10 TSPAN16 TSPAN6 TSSK1B TTBK1 TTBK2 TTC12 TTC21A TTC23 TTC23L TTC39A TTC7A TTK TTLL5 TTLL6 TTLL7 TTLL9 TUBA4A TUBB1 TUBG1 TULP3 TULP4 TXNDC17 TXNDC8 TXNRD3 UBA7 UBE2J1 UBE2J2 UBE2Q2 UBE2U UBL3 UBN1 UBQLN3 UBXN10 UBXN4 UBXN6 UBXN8 UCHL3 UCP3 UFD1 UIMC1 ULK2 UNC5D UNC79 UPF2 URI1 UROS USP1 USP15 USP2 USP25 USP28 USP32 USP38 USP42 USP43 USP44 USP47 USP49 USP6 USP6NL UTP18 VAC14 VAPA VARS1 VDAC3 VIP VIPR1 VPS13A VPS26A VRK2 VTCN1 VTI1B VWA3B VWA5B1 WASHC3 WBP2 WDFY4 WDR17 WDR43 WDR48 WDR62 WDR64 WDR72 WDR73 WDR74 WDR87 WDR93 WDTC1 WFDC10B WFDC5 WNT11 WNT3 WNT8A XIRP1 XIRP2 XPO6 XRRA1 YAE1 YBX1 YBX2 YBX3 YIF1A YIF1B YIPF4 YPEL1 ZAR1L ZBTB32 ZBTB37 ZBTB44 ZBTB8B ZC2HC1A ZC2HC1B ZC2HC1C ZC3H10 ZC3H11D ZC3H14 ZCCHC2 ZCWPW2 ZDHHC12 ZDHHC19 ZDHHC3 ZDHHC4 ZDHHC5 ZER1 ZFAND4 ZFHX2 ZFP37 ZFP91 ZFTRAF1 ZHX3 ZKSCAN1 ZMIZ2 ZMYND12 ZNF195 ZNF324B ZNF367 ZNF429 ZNF451 ZNF511 ZNF519 ZNF550 ZNF559 ZNF561 ZNF562 ZNF570 ZNF572 ZNF599 ZNF622 ZNF646 ZNF652 ZNF689 ZNF800 ZNF853 ZNRF2 ZNRF3 ZNRF4 ZPBP ZPBP2 ZPR1 ZSWIM2 ZWILCH ZWINT
